Gene lists read by software from the paper's tables and supplementary files (Rummagene). Names were converted to human gene symbols, whatever the organism studied; row order is not kept.

Genes (70): HRNR PRAMEF20 KIR2DL5A GAGE6 USP17L2 KIR2DL2 CKMT1A FCGBP KLRC2 MUC12 H2AB1 NBPF15 PSG3 EIF3C HP KIR2DL4 CR1 UGT2B15 PRR11 XAGE2 KIR2DS2 ORM1 C16orf54 TRIM49D2 AURKAIP1 SCRT1 PRAMEF5 GSTM2 NEB SLX1B CT45A1 PCYT2 NBPF10 DUX4 SULT1A3 P4HB SPATA31A5 C4B BOLA2B TAS1R3 CCL4 AMY1A CCL3 GSTT2 DGAT1 NPB PRAMEF8 GTF2H2C ANXA8L1 PRAMEF14 SPANXA1 PGA3 PSG11 MAGEA2 LPA CLEC18A RUMY1 ZFP62 DEFB130A KRTAP4-1 KRTAP1-1 KRTAP3-1 PYCR1 ARL17B OPN1MW ZG16 DTYMK SULT1A1 DEFA1 MUC5AC
Column: pgen.1004418.s010.xlsx-Sheet1-Supplementary_Table_5_Filtered_results_of_linkage_disequilibrium_analysis_between_probe_counts_and_SNPs_within_250_kb_of_each_probe_position
Caption: effectively tag copy number within ±250 kb of each locus assayed (Tables S4 and **S5**)  Filtered results of linkage disequilibrium analysis between probe counts and SNPs within ±250 kb of each probe position. This shows similar results to those presented in Table S4, except for each probe we report the SNP identified with the highest R2 value with probe count within ±250 kb after removing SNPs that: (i) overlap regions of common copy number variation (CNVs with ≥10% MAF, [52]), (ii) overlap annotated segmental duplications, or (iii) the 51 bp sequence centered on the SNP does not map uniquely within the genome using BLAT. Abbreviations: CEU, CEPH Europeans from Utah; YRI, Yoruba from Ibadan Nigeria; CHB, Han Chinese in Beijing, ALL: Includes CEU, YRI, CHB individuals combined.(XLSX)  Click here for additional data file

Genes (19): SLC35A2 PDZD4 PLS3 F8 GABRA3 PLXNA3 MPP1 ZBTB33 SSX5 PNMA5 SAGE1 SLC38A5 SPANXN5 SSX3 TIMM17B SOX3 SSX7 ZNF185 PLXNB3
Column: pgen.1004418.s014.xlsx-Sheet1-Unnamed_4
Caption: levels showed consistent strong correlations with nearby multicopy loci (permutation p<0.01, Tables S8 and **S9**)  Filtered results of correlation analysis between probe counts and methylation level of X-linked CpGs within ±500 kb of each probe BLAT position. Reported in this table are pairwise correlations between Nanostring counts and CpG methylation levels (β-values) that show permutation p<0.01 in the combined CEU and YRI male populations (chromosome X probes only). In addition the effect size on methylation, as measured by the absolute normalized slope, must be >0.1. Abbreviations: CEU, CEPH Europeans from Utah; YRI, Yoruba from Ibadan Nigeria.(XLSX)  Click here for additional data file

Genes (148): PTPN20 MUC12 PLGLB2 MRC1 TMEM236 CT45A1 KRTAP1-1 ANAPC11 SMN2 ANXA8L1 BOLA2B HGH1 CKMT1A DEFB105A DEFB106A LPA ATG4B BPY2 BTNL8 RPS17 USP17L2 PYCR1 DEFB103A NPB NBPF15 AREG RUMY1 CR1 DAZ1 UGT2B15 OPN1MW P4HB PRAMEF8 PGAM4 GSTT2 SCX ARL17B PSG11 KLRC2 GOLGA8G THAP4 RHOXF2 TSPY4 GTPBP6 FCGBP KRTAP3-1 WASHC2A MAFG GOLGA6L9 GAGE6 HRNR TAS1R3 C4B NEB KRTAP7-1 MAGEA9 CCL3 DUX4 KIR2DS2 EIF3C CSAG2 SPAG11B H2AB1 NBPF11 DEFA1 HSFY2 MAGEA2 DEFB130A CFC1 LIMS3 SSX4 TAF9B TP53TG3 SULT1A3 ORM1 PRY2 DTYMK DMRTC1 SPATA31A1 KRTAP8-1 KRTAP2-1 GSTM2 MUC5AC F8A2 CCR2 DHRS4 SERF1B NBPF10 KRTAP5-1 DGAT1 KRTAP4-1 TMEM106A TRIM49D2 NDUFB4 CCL4 HGD PRAMEF5 TMEM167B TBC1D3 C16orf54 SLX1B CDY1B AMY1A CCR5 TMPRSS11E KRT40 SULT1A1 KPNA2 KIR2DL5A PRR20A RGPD1 SCRT1 FAM156A CLEC18A ZG16 PCYT2 RGPD6 RSPH10B NXF2 SFTPA1 KRT39 DEFB104A PSG3 PRR11 PGA3 CTAG1B SPATA31A5 KRTAP9-1 SPANXA1 ZFP62 AURKAIP1 CCRL2 APELA SPDYE3 KIF22 SIRT7 PRAMEF14 SRSF10 DEFB107A KIR2DL4 RBMY1E GTF2H2C XAGE2 KIR2DL2 D2HGDH CRLF2 HP PRAMEF20
Column: pgen.1004418.s015.xlsx-Sheet1-Supplementary_Table_10_Probe_alignments_probe_counts_and_relative_copy_numbers_obtained_in_five_species_of_primate_compared_to_the_human_mean; pgen.1004418.s006.xlsx-Sheet1-Supplementary_Table_1_Description_of_Nanostring_probe_sequences_used_in_this_study_and_their_mapping_coordinates_in_hg18
Caption: primate species using our Nanostring assay: chimpanzee, bonobo, two gorilla individuals, gibbon, and macaque (**Table S10**)  Probe alignments, probe counts and relative copy numbers obtained in five species of primate compared to the human mean.(XLSX)  Click here for additional data file

Genes (78): DEFB104A KIR2DS2 P4HB AURKAIP1 C16orf54 H2AB1 GTF2H2C USP17L2 SPATA31A1 KLRC2 ZG16 PYCR1 PRAMEF20 DEFB107A SPATA31A5 TRIM49D2 EIF3C KIR2DL2 KRTAP1-1 CR1 CCL4 SULT1A1 ZFP62 PCYT2 C4B KIR2DL5A ANXA8L1 TAS1R3 DEFB130A BOLA2B DGAT1 HP PRAMEF8 FCGBP ARL17B DEFB103A PRR11 ORM1 MUC5AC MAGEA2 XAGE2 MUC12 SULT1A3 DTYMK TP53TG3 NBPF10 PRAMEF14 SPANXA1 DEFB106A SLX1B CLEC18A KRTAP3-1 SPAG11B SCRT1 OPN1MW AMY1A PSG3 NBPF15 HRNR KRTAP4-1 DEFB105A LPA PSG11 NEB UGT2B15 RUMY1 DUX4 CKMT1A GSTT2 CT45A1 GSTM2 PGA3 CCL3 NPB DEFA1 KIR2DL4 GAGE6 PRAMEF5
Column: pgen.1004418.s009.xlsx-Sheet1-Supplementary_Table_4_Results_of_linkage_disequilibrium_analysis_between_probe_counts_and_all_SNPs_located_within_250_kb_of_each_probe_position
Caption: for SNPs that effectively tag copy number within ±250 kb of each locus assayed (**Tables S4**)  Results of linkage disequilibrium analysis between probe counts and all SNPs located within ±250 kb of each probe position. For each probe we report the SNP identified with the highest R2 value with probe count within ±250 kb. Abbreviations: CEU, CEPH Europeans from Utah; YRI, Yoruba from Ibadan Nigeria; CHB, Han Chinese in Beijing, ALL: Includes CEU, YRI, CHB individuals combined.(XLSX)  Click here for additional data file

Genes (41): ZFP37 ALS2CL ZNF558 BUB1 ZAP70 NBPF10 FAM90A10 EGFL8 KRTAP4-8 SPAG11B WHR1 NCOA4 DDTL CACNB2 UTS2R PGA3 DEFB105B KRT40 FAM90A1 PDCD1 IL37 C4B_2 FAM90A7 KIR2DL3 GSTM5 TEX19 FASN KRTAP2-3 KIR2DL1 GSTM1 HSPA6 SECTM1 GPHRA GRIN2D CCL3 LOC391322 ZNF570 PPP1R12C KRT35 HLA-DRB5 SH3RF3
Column: pgen.1004418.s013.xlsx-Sheet1-Unnamed_4
Caption: CpGs whose methylation levels showed consistent strong correlations with nearby multicopy loci (permutation p<0.01, **Tables S8**)  Filtered results of correlation analysis between probe counts and methylation level of autosomal CpGs within ±500 kb of each probe BLAT position. Reported in this table are pairwise correlations between Nanostring counts and CpG methylation levels (β-values) that show permutation p<0.01 in the combined CEU and YRI populations and which also validate (unadjusted p<0.01) in each in each population separately (autosomal loci only). In addition the effect size on methylation, as measured by the absolute normalized slope, must be >0.1. Abbreviations: CEU, CEPH Europeans from Utah; YRI, Yoruba from Ibadan Nigeria.(XLSX)  Click here for additional data file

Genes (118): GSTM2 TRIM49D2 KRTAP3-1 CCRL2 SPATA31A1 USP17L2 ZFP62 APELA SMN2 KIR2DL2 NPB RUMY1 KRT39 KRTAP5-1 BTNL8 NEB PRAMEF5 PGA3 MRC1 SPAG11B CCL4 KIF22 SPDYE3 KIR2DL4 KRTAP4-1 AMY1A GTF2H2C ATG4B DTYMK HP C16orf54 FCGBP C4B ANAPC11 KIR2DL5A DEFB103A PYCR1 PTPN20 NBPF10 DHRS4 ZG16 ORM1 GSTT2 MUC12 LIMS3 HGD CR1 SERF1B P4HB THAP4 DEFB106A PLGLB2 WASHC2A SULT1A3 DEFB104A DEFB107A PRR11 UGT2B15 SPATA31A5 EIF3C AREG GOLGA6L9 SRSF10 DUX4 CKMT1A PRAMEF14 CCL3 SLX1B DEFB130A KLRC2 NBPF11 HGH1 PRAMEF20 TMEM167B HRNR DGAT1 KRTAP9-1 RPS17 KRTAP1-1 ARL17B TMEM106A LPA KRT40 SCX CFC1 TAS1R3 NDUFB4 PRAMEF8 CLEC18A SIRT7 AURKAIP1 BOLA2B MAFG D2HGDH RSPH10B KIR2DS2 TMEM236 RGPD1 KRTAP2-1 SULT1A1 CCR2 DEFB105A KRTAP8-1 KRTAP7-1 RGPD6 PSG11 ANXA8L1 SFTPA1 SCRT1 MUC5AC CCR5 GOLGA8G TP53TG3 NBPF15 PSG3 PCYT2 KPNA2 DEFA1
Column: pgen.1004418.s012.xlsx-Sheet1-Supplementary_Table_7_Results_of_correlation_analysis_between_probe_counts_and_methylation_level_of_autosomal_CpGs_within_500kb_of_each_probe_BLAT_position
Caption: pairwise correlations that were observed in either CEU, YRI or both populations combined (p<0.01, **Table S7**)  Results of correlation analysis between probe counts and methylation level of autosomal CpGs within ±500 kb of each probe BLAT position. Reported in this table are all pairwise correlations between Nanostring counts and CpG methylation levels (β-values) with unadjusted p<0.01 observed in either the CEU+YRI populations combined as a single group, or in any of the two populations separately (autosomal loci only). Abbreviations: CEU, CEPH Europeans from Utah; YRI, Yoruba from Ibadan Nigeria.(XLSX)  Click here for additional data file

Genes (1220): DHX40 RABL6 MYADML2 MED13 PRAG1 LOC391322 H2BC11 LILRB1 LCE5A USP21 GSTM4 SYT5 TMEM145 AP3B2 RASL10B ATF6 PF4 SMARCE1 TP53BP1 ST8SIA6 CFAP126 TRIM43 DUS1L GLG1 PNPLA7 NBPF15 LST1 PLG TBC1D10B KRT15 LCN15 SPAG11B KRTAP3-2 KRTAP9-8 TACO1 ATAD3C TNRC18 CCR7 LYPD3 DDX19B TMEM254 SELENOW TUFM BMERB1 SPATA31D1 MIB2 AMIGO1 IL1B PARN CSHL1 KIR2DL1 FOXD4L1 UBE2D4 TP53TG3D ZNF317 C4B_2 LEUTX SDF4 TSSK4 PDZD9 DEFA6 B3GALT6 EPHA2 TLE1 TMEM240 SLC34A3 CD19 RPRML AMPH CFAP107 TGM7 SRRM3 DVL1 NIPAL3 TAF15 LGALS13 ADCY4 RGPD8 PPP1R16A POLR2J VWA1 NUP62 CAMK2B KRTAP9-4 RAB11B USF1 PECAM1 RDM1 KRT12 PARP10 APOM MUC2 POR ZNHIT1 FAAP100 SPATA31A3 FAM86B1 ZNF517 MOGAT3 CSNK1D CPTP HSPA13 TEX19 TYROBP GPHRA FAM220A DACT2 IL4I1 POLR3GL SLC22A2 OCA2 ARL5A SULT1C4 DHRS11 C15orf40 FTSJ3 TNS4 EIF3C TGM5 TMEM62 MTG1 ZC3H6 ZNF382 CARTPT NBPF1 TMPRSS11E EPO BTN1A1 PRR29 PRAMEF2 GRHL3 RBAK HEATR6 CCRL2 LAIR1 ZNG1B GPR148 KRT26 ZNF383 SMG8 LAT IKBKE POLD1 YWHAG ZNF771 CACNB2 MAL P4HB KRTAP5-11 XKR5 KDM3A ASAP3 HES4 CLEC18A NLRP2 SGF29 IRF3 DEFA5 GPR179 PSG6 AKAP13 VWA7 EID2B CCR3 TOR4A ZFP82 GAST OCM DEFB107B MPPE1 STYXL1 ZCCHC24 PRR11 MYL7 SZRD1 AGAP4 KRTAP4-2 ZNF875 ANKRD65 PSD4 MPV17L ZNF251 SELENOV CYB561D1 KRT9 SYNRG ELAPOR1 GDPD1 KRT14 SLC26A9 CELSR2 NIPA1 MEPCE WNT9B CNTNAP3 KRTAP4-4 URGCP-MRPS24 SMN1 MRPL45 SEC11A MYO19 EDAR KPLCE PDPR ANAPC11 TRAF2 KRTAP1-3 AGRN EIF2AK1 CYC1 OAZ3 NFKBID PRAP1 DHCR7 GSTM3 ANKRD36 COX5B FYCO1 KRTAP2-3 KLHL17 NDUFB4 LYPLA2 NBPF9 CARD8 ECHS1 DEFB4A FCGR1A PCOLCE TMEM236 MYO1F GNB2 ST3GAL2 NFKBIL1 ELOA HSPA6 LCE2C ZNF114 ATAD3A RASA4B SAMD11 NOB1 FBL GJA5 ZNF473 FARP2 AP2B1 PILRB FCGBP MMP23B TBC1D3F SCRT1 MXRA8 MAGEL2 GFPT2 PPP1R7 ZNF829 ZNF527 HRNR ZFP62 PAGR1 MFAP1 GP6 BOP1 ADM5 URGCP SLC22A1 MYH11 AP2A2 ENTREP2 KCTD13 ZNF558 FCGR2A BAG6 NTAN1 POM121C PTGDR2 PHPT1 CRYM IER3IP1 MYL3 PRSS16 KRT20 LRCH1 TRIM77 HAP1 KANK3 MZT2B TMEM268 TRIM56 ARL16 RIIAD1 MARVELD3 NEIL2 BTN3A1 SKIC2 DEFB105B ABCA2 PRR20E ANXA8L1 CNR2 RPS16 WHAMM CCL5 ZG16 EHMT2 CHCHD5 NGDN SEC22B MEX3B SRCIN1 LPA LCE4A KRTAP1-1 ZNF467 ZNF529 GSTM1 KCNIP3 OR4A15 ZFP14 ZC3H7A CNTNAP3B PLEKHO1 WNT4 TRIM7 KRTAP4-9 OR2V1 DUSP2 MICB ANP32E ALX3 PSKH2 PSG8 IMP4 EPGN SSNA1 SCN4A TKFC CFB LY6G6C CD8B HLA-DRB5 MGAT1 FCGR3A SYT3 INO80E HP KANSL1 TSBP1 CAPNS1 CCL3 LCE2D CCL18 NCR1 AGAP6 HGS CLEC18B LCE2A TMIE DDTL COL26A1 PSMC4 CPLANE2 KRT33B C2 LRCH4 MMP28 DEFB1 DOC2A CA1 RNMT FDFT1 ABT1 CLC HIRIP3 LY6G5B ZNF345 KMT5C SULT1A2 PGBDF TMEM252 HSF1 WDR97 KRTAP3-1 CLIC1 SYNE4 ARHGAP33 PGA3 CLEC4C CWH43 OTUD7B CYFIP1 AEBP1 MAF1 SLC16A3 EPS8L1 NPB EDF1 MOSPD3 AGPAT4 NOXA1 GNAI3 ZNF461 ACTL9 STAG3 TUBA3C ZNF7 LITAF ZMYND19 PBX2 PERM1 ALDOA C1orf159 ATXN2L SMN2 APBA2 LCE3D NME8 TRIM49C ATG4B ARHGAP23 CD160 KRTAP4-11 SKA2 LIG1 DEFB134 RORC POM121 LSM2 ZNF747 SLC2A11 FMO5 KRTAP9-2 FCGR2C KRT33A EGFL8 NPHP1 KRT13 KRT19 PMS2 LZTFL1 BASP1 SYCE1 SLC44A4 IMPA2 CLIC3 NADSYN1 GAS2L2 ARHGDIA NELFB NOTCH2 CRIPTO HIP1 TEX101 ETV4 ZNF853 ZNF658 PSG9 TBC1D3H FOXK1 SEZ6L2 HTR2A PDE4DIP OCIAD2 FBRS SYT15 KRT28 USP42 NMB WASHC2C AMY1A NAPEPLD CATSPER2 KRTAP2-4 ASPDH PDCD1 XCR1 ASPSCR1 ARHGEF4 CPEB1 SULT1A1 LIX1L CLEC18C IL22RA1 XPO6 CYSRT1 DLL3 GDF2 PRRC2A SPIB SLC41A1 FASN CORO1A LIMS1 TOLLIP RARRES2 KIR3DL2 HPR SPN KRT25 PSMC5 CD46 CHCT1 ORM2 KIR2DS4 DPP6 TRIM64B ASPHD1 ORAI2 ZNF568 FAM90A7 ABCC1 CR1L TRIM41 MCCC2 TMEM167B RNF103-CHMP3 CCL24 PGA5 UXS1 VMP1 POLE3 FBLN7 GSAP LRRC45 KRTAP17-1 LCE2B RAMAC AZGP1 PASK RSL1D1 YTHDC1 ZNF735 TTLL2 LY6G6D ARSG ZNF488 SLC45A3 TRIM37 CNPY4 MUC6 LOXHD1 TTYH1 ACTL6B FIMP1 KRTAP2-1 MVP SLC33A2 SPNS1 UTS2R CRCT1 KRT38 GOLGA6L4 GPC2 YPEL2 GH2 GNB1 DUSP12 NBPF3 PPP4C DDX42 THNSL2 VPS13D PROM2 KRTAP4-1 GATA4 FOLR1 UBL4B AP2A1 TANC2 LRRC58 CSNK2B CNNM3 TRMT44 MERTK NFATC4 KRT34 PSG11 GPSM2 HCST BAHCC1 FAM90A10 MAP3K4 PGA4 ATAD3B NPHS1 FRG2B GPR156 CYB561 FA2H PLEKHG2 BRCA1 KRT37 PLXNA2 MMP11 RTP3 FSTL1 CCR5 TTLL10 CD7 PRR12 PMFBP1 ARHGEF19 CNOT6 RDH13 TXNIP RFWD3 ZNF540 RAB29 FRMD5 ABHD16A ZNF546 ATF6B KIR3DL3 VARS1 SIRT7 D2HGDH IST1 CCDC200 ZFTRAF1 PSG7 ZNF764 HMGN4 FUCA1 SPATA21 NYAP1 PGAM2 PRAM1 SLC22A3 KIFC2 FRMD1 RBP3 ACTR3 PDZK1 PTRH2 KRT36 NRARP KRCC1 ZNF511 POTED PRAMEF5 PLGLB1 KNDC1 FOXD4 SYT7 NOP9 PCDH17 EIF5AL1 CSF1 CYTH3 CLEC2A BFAR RADIL ZFP36 THEM5 PAFAH1B3 HSPBP1 MMD2 ACTG1 FUOM ZNF585B CHID1 MAP1A DDX52 LTA ALKBH4 TUBA3E CELF3 SAPCD2 AMPD2 RECQL4 BOLA1 KRTAP4-5 BOK ZNF793 RBAK-RBAKDN NLRP7 NBPF8 HNF1B POM121L2 TMEM87B DNAH3 PSG1 CA14 GPRIN2 DDB1 TBCB EPS8L3 HIPK4 TSPAN4 C8orf82 GJC3 ALYREF ZNF688 NCR3 ZNF727 FAM131C ZNF48 PLOD3 VPS28 PRRT1 STXBP5L FABP1 NFAT5 RASSF5 CDC26 SPDYE5 DIPK1B TCHHL1 TPRN CYP3A43 NFATC2IP LRRC10B CCZ1B ZNF519 LIPI ANAPC2 ZKSCAN1 EPOP AP4M1 PRAMEF20 BTNL9 SUPT5H SOCS7 KRTAP4-12 APOBR CCL23 BUB1 MRM1 MRPL20 LIMD2 MAPT PPM1E ECRG4 UPK3B STAM GRINA AADACL4 ACTB HGD THAP4 EPPK1 IL37 LRRC24 CKMT1A SLC29A4 CHD1L TSC22D4 SLC8A2 ZSCAN21 TMEM86B H2BC18 MBLAC1 CD8A RHEX MUC12 H2BC21 HNRNPCL1 MRC2 HS3ST2 CPSF1 CLTC CCL16 HACD1 SPAG11A ANKRD36B CDC42 RNFT1 FAM168B ZFP37 SECTM1 PLD3 GARIN5A C19orf47 HSPB1 NOTCH4 YOD1 ITGAL NBR1 MAP3K3 EPHB4 ACTR3C ZNF569 UBE2J2 TRIM50 MUC16 ZNF260 KRT31 PRAMEF11 TRIM4 TMEM120A DHRS3 FRG1 FBXL18 BTNL8 GRIN2D PM20D1 E2F5 MOB2 PPP6R1 PYCR1 GPAA1 CALN1 BCL9 OPLAH ZNF862 DYRK1B KRTAP4-3 LRRC17 OXLD1 GALE H3C13 MAPK3 MUC5B POLR2J3 ACOX3 TRIM74 CHORDC1 ZCWPW1 AKT2 RNF115 MAN1B1 HMGCL YKT6 ACAP3 SDHB MED29 KRT23 ADCK5 DCAF7 GFUS PRMT1 PHLDB3 PRR14 NDOR1 ID3 BPTF CCR1 POLR2L GPS1 CROCC PIAS2 THEM4 C22orf15 AHCYL1 FAM90A1 NUDT17 PTPN12 KLRC1 KIF22 G6PC1 ST6GAL2 RFNG LRFN3 PAXX NEU1 SLC25A10 SEPHS2 CA4 GAL3ST2 GRID2IP POLR1B BICRA SLC15A3 S100A10 LILRB4 ACE ADAM8 NSMF LRRC26 PPIAL4G SEMA4C NPDC1 ETHE1 LRRC2 CDK11B DRICH1 SLC6A17 KIF25 CDIPT NBPF10 EHMT1 TLCD3B HDLBP PDXDC1 FAM178B PRDM2 TUBGCP2 EREG GOLGA6L10 PIEZO2 PNRC2 SERPINE1 PSG2 CD34 PPP1R12C SH2B2 ZNF420 PDPN SSC4D TBX6 NSF ZFAND4 ATP13A2 RBM11 SPECC1L IL36B OR7G3 SH3RF3 GATD1 PAX8 CFAP97D1 PIGW RGS3 PSG3 TONSL GPANK1 SDHAF1 MRPS5 TMEM278 RAD17 LAMTOR4 ACP6 KRTAP9-3 ANGPTL4 AKT1S1 WNT3 WIPI2 UQCRC2 MTMR11 CALY MAFG STRC ARL17A GJA8 HSPA1L PUSL1 SNRNP200 H2BC12 MTLN ACTR1B ZNF705A ITGA10 ING5 CTSB EXOSC4 RAC3 POTEC EID2 CRACR2B GSTT2 INTS2 EHD2 CDK7 STPG1 FOXI3 KRT35 SPDYE3 UGT2A3 RPS28 PUF60 ISG15 CATSPERQ TUBGCP5 NRBP2 EIF1 GABARAPL1 WDR73 SV2A ATP2A1 GIMAP7 LILRA4 ZP3 EEF2K GIGYF1 ZNF707 MYH14 AP5Z1 CD177 NUDCD3 USP32 IZUMO2 PTOV1 FBXW5 CENPH PSG4 KRT17 EIF3CL SBK1 LRRC38 RGPD1 WDR47 CDK11A ANKRD35 OR2V2 EXD3 SLC35F5 NDN GRIN1 KCNH6 SF3B4 FBXL6 AGPAT5 TNXB PLEC PSMA5 FKBP6 CSH2 ANKRD34A PSMD7 FLG DEFB4B CD5 FUZ KIR3DL1 DDAH2 LY6G5C PCYT2 ZNF146 PRAMEF22 LILRA1 MFAP2 HSPG2 PPP1R27 VENTX MC5R TSPAN10 NOTUM MAP3K10 NPLOC4 FLT4 AOC3 ALPL KCNC3 TAOK2 SSU72 KGD4 ZNF514 FBXL13 ZNF780B ADAMTS10 EFCAB3 CFAP276 ZBTB40 PHOX2A ERF NUPR1 PAOX FOXJ2 ALS2CL WHR1 TMEM219 SMYD1 SLC30A5 ZNF618 KRT24 TALDO1 TUBB4B CEP20 CCDC57 KATNAL2 PDE6G KRT32 ZMIZ1 DTYMK TMEM131 RIF1 TBC1D3B EPB42 CUX1 SPACDR SCNN1D PSG5 KRT16 NOC2L SMARCD2 AATF SERF2 COPS6 NR1H2 RABEP2 CDC42EP5 KIR2DL4 C16orf54 NEU4 AGPAT1 ZP2 LENG9 SLC39A12 RGPD3 TFR2 SOST SPATC1 BTNL2 MRPS21 CA13 ZNF570 CD2BP2 FAM185A ARHGAP39 MC2R AMBP KRTAP1-4 ZNF775 KRT222 NAPA STK17A ENTPD8 ODAD1 POLD2 IL38 TCHH NDUFS2 TNFRSF18 SMCP DNAAF3 HEATR9 NECAP2 UGT2B10 VRK3 KRTAP16-1 FCSK SULT1A4 SRGAP3 QPRT FAM86B2 SPATA31A6 FLG2 PRPF4 KRTAP4-6 RACK1 MAZ FBXO24 BRSK2 CCDC137 LCE3E KRTAP1-5 CYP2E1 TJP1 CYP21A2 GSTM5 NCOA4 FCRLB GSTT1 TNFRSF17 NOX4 KRT40 GPT LHX1 RABL2A JUP MRPL12 CCNDBP1 PCP4L1 KRT27 SH2B1 BRSK1 KRTAP4-8 KIR2DL3 TMEM127 GCK NOP53 KRT39 TBC1D3G GGNBP2 ZNF780A LONRF1 PRAMEF12 IRF9 FSCN2 TIMM23 GDF10 MOSMO KRTAP4-7 OGFOD3 AKNAD1 LCE3A CCL4 FBXO42 HERC2 GSTM2 RSPH10B2 CTSE MAPK15 ARMC10 DEFB136 DCXR SCAF1 PPIF LINGO4 EXOSC6 SCRIB YPEL3 NADK RPTN SLC39A4 S100A11 KPRP FOXH1 PLGLB2 CCNL2 KLRD1 STK25 PEX11B BDP1 TRIM52 ZNF689 GDPD3 MEGF8 HECW1 CERS4 GPR61 LTF MYL11 ALOX5 ZAP70 UBR1 KDELR1 DGAT1 GSG1L MROH1
Column: pgen.1004418.s012.xlsx-Sheet1-Unnamed_4

Genes (54): MAGEA2 TBC1D3 HGH1 CCL4L2 DGAT1 NBPF15 APELA USP17L2 PYCR1 ARL17B SPDYE3 RUMY1 DHRS4 CFC1 CCR5 F8A2 NBPF10 KIR2DL2 RSPH10B RGPD6 KIR2DL5A GAGE6 ZG16 KRT40 KLRC2 PRR11 GOLGA6L9 H2AB1 MAGEA9 GSTM2 TMEM106A CKMT1A OPN1MW C4B KIR2DS2 CLEC18A SRSF10 SIRT7 CCL3L1 EIF3C UGT2B15 ORM1 MAFG D2HGDH KRTAP1-1 NXF2 PGA3 MUC12 DUX4 KRTAP3-1 KRTAP4-1 NBPF11 GSTT2 RHOXF2
Column: pgen.1004418.s011.xlsx-Sheet2-Supplementary_Table_6_Results_of_correlation_analysis_between_probe_counts_and_expression_level_of_genes_within_500kb_of_each_probe_BLAT_position
Caption: level showed significant correlation with probe counts of the 116 variable loci (permutation p<0.01, **Table S6**)  Results of correlation analysis between probe counts and expression level of genes within ±500 kb of each probe BLAT position. Copy number of eight multicopy genes (CCR5, FCGR, GSTM, GSTT2, KRTAP1-1, MAFG, MAGEA9, UGT2B15) shows significant correlation (p<0.01) with their own expression level. Abbreviations: CEU, CEPH Europeans from Utah; YRI, Yoruba from Ibadan Nigeria, All: CEU, YRI and CHB individuals combined; R and R2 are derived from Pearson correlations.(XLSX)  Click here for additional data file

Genes (132): XPO6 GAL3ST4 PDPR LIMD2 DUSP9 FBXL6 STRADA LCE2D GNAI3 COX5B SLC45A3 FDFT1 GSTM1 ZNF710 PTPN18 VRK3 SH2B1 KRT38 MAF1 ECE1 GPRASP1 UBE2D4 PSME3 E2F2 KRT17 NFATC4 VMA22 ZNF558 KRT33A GGNBP2 DCTPP1 GSTM2 YPEL3 DNAAF3 GIMAP8 BOLA1 CLIC2 KRTAP1-3 F8A1 SCRIB TUFM ALYREF HIRIP3 PLEC ZFP37 BRCC3 PIAS3 NSF ATP6V1G1 NUCKS1 TRIM37 GPR61 UBR1 SLC25A10 PDE8A MFAP1 LRRC14 PDE6G HEATR6 MAGEA11 WIPI2 RECQL4 GRINA LAMP2 TAF15 GAB3 SEC22B CYB5B SEPTIN10 TMEM255A ALX3 CCL5 ZNF461 ARHGAP4 LILRB1 RBIS RANBP2 VPS28 STRIP1 GSTM4 ZNF48 VWCE LTA CYC1 LILRB4 HSPB1 KLRK1 XCR1 LAT HSF1 ADAM8 CYTH3 OGFOD3 SH2B2 SPN GPAA1 CLTC CUX1 NKRF DPH7 MAFG GRIN1 PLXNA3 AATF FYCO1 GSTT1 UGT2B15 FCGR2A TMEM62 ERN1 CCR2 NPLOC4 TRMT44 VPS45 IKBKG RAC1 KRT19 ACHE AHCYL1 CPSF1 SKA2 CD320 STK25 ACOXL DUSP2 EDF1 BUB1 PQBP1 WDR62 UGT2B17 PDZD9 BCL9
Column: pgen.1004418.s011.xlsx-Sheet2-Unnamed_5

Genes (146): NDUFB4 SIRT7 PLGLB2 GOLGA8G SULT1A3 PRAMEF20 HSFY2 SFTPA1 BTNL8 CSAG2 LIMS3 MUC5AC SPDYE3 SCX NXF2 KRT39 CFC1 FCGBP TMEM236 HP CTAG1B F8A2 EIF3C CDY1B P4HB PSG3 TMEM167B NEB KRTAP3-1 HGD ZG16 KIR2DL2 CCRL2 MAGEA9 SULT1A1 RGPD1 PRAMEF5 PRR11 CT45A1 GSTT2 TMEM106A ORM1 PRY2 KIR2DL4 DHRS4 OPN1MW TAS1R3 NBPF11 KIR2DS2 WASHC2A BPY2 PRAMEF8 RPS17 AREG TP53TG3 PSG11 KIF22 FAM156A DEFA1 KRTAP9-1 XAGE2 KIR2DL5A BOLA2B PGAM4 RHOXF2 RBMY1E RUMY1 PCYT2 LPA C16orf54 KRT40 SPATA31A5 THAP4 KRTAP1-1 KLRC2 GTF2H2C GTPBP6 CKMT1A TAF9B C4B AMY1A TRIM49D2 KRTAP8-1 DEFB103A GAGE6 SPANXA1 CCR2 CRLF2 ZFP62 MAFG NPB PYCR1 SSX4 DEFB107A CR1 D2HGDH USP17L2 AURKAIP1 NBPF10 MAGEA2 UGT2B15 KPNA2 KRTAP2-1 GOLGA6L9 HRNR PTPN20 DEFB104A H2AB1 NBPF15 SERF1B DUX4 DTYMK TMPRSS11E KRTAP7-1 KRTAP5-1 ANXA8L1 RGPD6 DGAT1 APELA SLX1B CCL4 PRAMEF14 ANAPC11 DEFB106A DAZ1 CCR5 SCRT1 TSPY4 SPATA31A1 GSTM2 HGH1 DEFB105A PGA3 MRC1 SMN2 KRTAP4-1 RSPH10B SPAG11B SRSF10 CLEC18A DEFB130A DMRTC1 CCL3 ATG4B MUC12 ARL17B
Column: pgen.1004418.s008.xlsx-Sheet1-Supplementary_Table_3_Summarized_absolute_copy_numbers_of_multi-copy_genes_and_MSats_in_165_HapMap_individuals
Caption: >100 within the normal human population, and these loci also showed the highest variability (**Table S3**)  Summarized absolute copy numbers of multicopy genes and macrosatellites in 165 HapMap individuals. Abbreviations: INV: Invariant, VAR: Variant.(XLSX)  Click here for additional data file

Paper: PMC4063668
